Paper: PMC5609910
Gene lists read by software from the paper's tables and supplementary files (Rummagene). Names were converted to human gene symbols, whatever the organism studied; row order is not kept.

Column: oncotarget-08-63140.nxml--Gene_symbol; oncotarget-08-63140.nxml--Name
Caption: survival outcome. The CAIRO discovery set was subjected to high-throughput LightCycler MSP assay (LightCycler **4**)  MSP primer sequencesS primerBIKCATCCND2CDK5DAPK1DCR1EEF1A2 (1)EEF1A2 (2)HOXA9IRAK1LIG4NUDT1PAX3 (1)PAX3 (2)PRKCB1PROK2PROP1PTGS2RASSF1RBBP8RHOBSPO11TBX5TIPARPBeta ActinNameDCR1_UDCR1_M
Genes (19): BIK, CAT, CCND2, CDK5, DAPK1, HOXA9, IRAK1, LIG4, NUDT1, PRKCB, PROK2, PROP1, PTGS2, RASSF1, RBBP8, RHOB, SPO11, TBX5, TIPARP
